Paper: PMC12643028
Gene lists read by software from the paper's tables and supplementary files (Rummagene). Names were converted to human gene symbols, whatever the organism studied; row order is not kept.

Column: nihms-2109641.nxml-Table_2-Unnamed_2
Genes (31): PSMD8, UBA52, CUL1, PSMC6, PSMB4, PSME4, PSMB10, UBA1, PSMD11, UBA5, PSMA4, UBE2H, PSMD13, RCN1, MAPK1, PSMA3, PSMC5, PSMC1, PSMA6, PSMC4, PSMC2, IKBIP, PSMD5, PSMC3, MAP7D1, UBE2K, PSMA5, PSMD1, UBAP2L, UBA3, MAPK3
